Source: Rummagene, which extracts columns of genes from supplementary tables. Genes are given as human symbols even where the study used another organism, and not in the table's order.

Genes (19): ABL1 ABL2 ARNT CDX2 CHIC2 FGFR3 FLT3 GSX2 JAK2 MN1 MNX1 NTRK3 PAX5 PDGFRA PDGFRB RUNX1 SCFD2 SYK TTL
Column: Table1.docx-0-Supplementary_Table_1_Partner_genes_known_to_fusion_with_ETV6

Paper: PMC11850314
